Paper: PMC8057350
Source: Rummagene, which extracts columns of genes from supplementary tables. Genes are given as human symbols even where the study used another organism, and not in the table's order.

Column: Table_3.XLSX-Sheet1-Unnamed_6
Caption: List of differentially expressed genes in 3 dpi  Click here for additional data file
Genes (700): STOX2, ZNF638, NIN, MAX, SETBP1, MICAL3, ZC3H13, YTHDC1, CCDC30, MVB12A, SGSH, HERPUD1, SPRYD7, MLLT1, KIF5C, RC3H2, TMEM203, ATP6V1E1, HECTD4, ZNF469, SLC25A33, CHD4, CHMP4B, GLG1, NEK9, PRR14L, TMED3, RNF144B, CLASP2, PTTG1IP, KIRREL1, DMXL1, GAS2L3, ARID4B, MT-CO3, SAMHD1, SYNE1, DCP2, MRPL13, MRPS18C, CDAN1, CERT1, OGG1, CERS1, NAV2, SEC16A, PMP22, ZCCHC2, MLN, RAPGEF6, PPIA, OFD1, TNRC6B, GLUL, DHRS13, ALOX5AP, DICER1, PRDM10, TYSND1, TMEM132C, ADAM17, BRI3, GPR75, OGFR, ACTB, SEC14L5, TCF15, ATP6V0C, RNASEK, PACSIN2, NCOR1, ANKRD17, PLEKHA5, NOTCH2, MALL, PSAP, GLRX2, RPS29, SAP18, SSR2, ACTR1A, FBXO38, ARHGEF18, TRIP11, MOGS, CRAMP1, APPL2, ZBTB5, ATP5F1B, ANKRD11, RAB5C, BLCAP, COQ9, SH3GL1, NAV3, DAD1, ANAPC10, NF1, SMG6, TSC1, ZBTB34, NFRKB, PLXNA4, HSPB1, TMX2, ADAM19, SHISA4, AP3M1, MRPL43, NAMPT, RNF150, MRPS24, POLR3A, PPP1R9A, BRWD1, FAM114A2, FGD3, RFC5, RPL15, TNRC6A, PGP, JMJD1C, ZNF827, SPATA17, PREX2, FAT4, HELZ, PIKFYVE, GLDC, ATP5F1D, TCF20, FH, GPX1, APOD, CBX7, MT-ND5, RALGAPB, LPP, INSR, MT-ATP8, CCND2, PDS5A, NAA20, SSR4, PTH1R, MYO9B, FOXJ2, TRIP12, MBD5, NSD3, SPECC1L, ALDOC, UBR4, USF3, XRN2, PDE6D, ATP10D, TDG, RBBP6, LRRK1, RAMP2, SBNO1, RFC1, GOSR1, SETX, RACK1, SLC25A10, MIGA2, MDN1, DIP2B, NUP98, NDUFB10, FXYD6, BTBD9, CEP350, IFFO2, FAXC, ARID4A, MTMR10, WT1, GABARAPL2, IREB2, YPEL4, PPP1R26, RPS9, MGST3, NUP35, THOC6, CIART, ARID1A, NCOR2, DDX46, ARID5B, EPG5, ARHGAP15, LRRCC1, TMEM35A, DIO3, MGAT4A, SKI, ZNF407, TOPORS, TUT4, NFATC3, SLC35F2, ASXL2, FNIP1, CHCHD2, UBN1, RGS11, AZIN1, ARHGDIG, SMIM19, BBX, MYADM, DHX36, EPRS1, LAMTOR1, NCOA3, JKAMP, TBC1D5, SQLE, SZT2, TPR, EIF1, HIVEP3, U2SURP, UROD, HIPK1, DOCK5, ALS2, URB1, GIGYF2, CIT, KMT2C, MAST2, SETD1B, SLK, CHM, STIM2, TBC1D8, RTN4, ITGAV, MYL4, CELF1, DSTN, GON4L, POLA1, TOMM40L, PRRC2C, MEMO1, UVSSA, EIF4A2, DFFB, LAMTOR5, OTUD7A, CLEC16A, RPS6KB1, NDUFA13, MALT1, ZNF318, PPP1CA, RICTOR, GEMIN5, UBE4B, RSF1, OXR1, RGPD4, ID2, APH1A, TEAD1, SLC25A5, SRSF2, TSHZ2, PRDM16, PEAR1, GADD45A, TMEM100, TRRAP, LPCAT3, ZSWIM8, MYCBP2, JMY, OGA, LRCH2, BRAF, ASH1L, ZFYVE26, MT-ND2, NDC80, PIGH, ADAMTS7, FKBP1A, MBTD1, LYST, ANKRD42, ROBO2, STK38L, CARD19, SMCO4, RNF216, MSMO1, CHRD, ACTA1, MT-CYB, SERINC3, NDC1, RASAL2, DRD4, LANCL3, SUPT6H, INO80D, ATP5F1A, DDX17, DCAF1, TNC, HOXA3, ST6GALNAC6, UST, METTL23, GOT2, BIRC6, DPH3, FECH, CAMSAP2, ENO4, SAMD15, MAD1L1, TPT1, PREX1, CORO1B, MAML3, TASOR2, CNIH1, DIDO1, WDR70, ZNF608, PIGM, DOCK11, ARHGEF12, LRRFIP1, MED19, SFXN4, ACYP2, NDUFB8, PGAP2, TMEM229B, ITSN1, EIF1AX, COLGALT2, PPDPF, KIF26B, MAGI2, ATP5MC1, RHOC, CHRM4, ITPR1, KIAA1328, TSG101, SMCR8, MVD, KDELR3, LRRC20, PAK3, COPS7A, BPTF, PCBD1, NIPSNAP3A, IWS1, BUD23, AFF1, GOLGA3, CD320, SUMO2, DEPDC5, DNAJC22, WDR83OS, DNLZ, HPCAL1, YBX3, USP24, FOXF2, LANCL2, FOXN3, PDZK1IP1, NUFIP2, CRABP2, SPECC1, LHFPL4, FHL1, KDELR2, TMEM79, RPL12, GRAMD1B, ADAM22, MTF1, CABIN1, NFATC2, POLR2I, RPS11, GPN3, FBH1, PGBD5, NDUFS7, MYO9A, ESPN, NOL8, SLC6A8, PLCH2, LRFN1, FTCD, NFXL1, TET3, ATP6V0E1, UBAP1, ATRX, SHISA2, LRRC8A, SEC61B, NFYC, TAOK1, ZMYND8, AMBRA1, IFITM5, MIDEAS, SLC35F6, MPC2, KDM7A, EPB41, CEP250, NXNL1, KMT2A, TIMM8A, GAN, DHX8, PSMD6, CUX1, MLST8, UBR5, PLP1, UPF1, NICN1, TFPI2, PLVAP, BTBD19, PXMP4, TDP2, WDFY4, MTMR8, SUSD6, HGF, TRPS1, ZBTB37, KIF21B, DENND1B, CNOT1, IRAG2, RBM27, CALML4, NDUFS8, QKI, TMEM35B, SC5D, ATXN7, PHIP, CDCA2, EPB41L2, FDPS, SH3PXD2A, SF3B4, GOLGB1, ATP11C, YLPM1, RTKN2, KIDINS220, ZBTB11, NSD1, VWCE, ABHD11, VIRMA, CLASP1, MPV17, MCMBP, MITF, MRPL52, BAZ1B, KCNQ5, SMPD2, PGAP3, KIAA0930, LMBR1L, NIF3L1, TIMM22, ITSN2, ZFHX3, ZEB1, MYL9, AGO2, TMEM97, PLXNA1, WDR5, UBN2, ZBTB41, CS, CHD2, CLCN4, TBL1XR1, WNK1, TNPO1, SAP30L, KIF13B, NQO1, SMAD2, SHANK2, ATP7A, TAF3, CNST, ZNF516, TMUB1, WARS2, PLA2R1, BLOC1S1, MFAP2, GIT2, ZNF106, HES1, MAPK1IP1L, UBA52, ADI1, SCCPDH, RBM38, MGAT1, RPS13, VAMP4, CLN6, PAPPA, RAD50, JAGN1, CSRP1, MRPS26, ATXN1, RORA, FOXP1, AKAP13, USP14, DIP2A, MBTPS1, CSRNP1, MED1, UBE2M, PIK3R1, MATR3, PTGFRN, TMPRSS5, JARID2, RIF1, MAP4K4, LARP4, ALG3, POU2F1, KAT6A, SOD2, RBM26, EIF3A, YWHAQ, ASXL1, MT-CO1, ZC3H7B, ZBTB21, MAPK9, RO60, TNRC6C, ARID2, TUBB3, ELK4, TMEM179, SFRP5, PLCB2, MYH9, INO80, NR1I3, DCTN6, BLTP3A, PRKDC, SNAPC4, INTS1, PARP16, POLR2J, PHF20, SCAPER, GJB1, ATP5MC3, SNAPIN, CPNE7, SLC6A6, CHD9, TRMT112, ACAT2, VPS18, GCN1, MTOR, VDAC2, TAF1, PPP2R2A, GIT1, JADE1, MKRN2OS, DSTYK, LARP1, SLC29A1, RAB11B, USP2, CNTRL, GRHPR, MTHFD1L, FUBP1, MRPS34, MED18, CIAO2B, DAAM2, SMIM24, PPP6C, SF3B5, SRPK1, REEP6, CLIC3, STON1, SFMBT2, SLC9A3, TTBK2, PTGER2, PTPN21, PELI2, MED13L, ABLIM3, ANKRD52, IL17RA, IMP4, RBPMS2, HMGXB3, UNC50, PSMA6, TAGLN2, FSTL3, FAM193A, NKAIN4, DOT1L, BIN1, PTPRQ, SPARC, ETS1, AMER1, TMCC1, NMB, FOXN2, RUNX1, SAV1, SNX3, CREBBP, SCRIB, BICD2, YWHAE, KAT6B, CD99, UPF2, MPPE1, BCL11B, SRP9, SLC35E4, DUSP16, PHRF1, CKLF, SDHC, MAP3K3, PTAR1, THOC2, CHD7, OSR2, EIF3F, GPBP1L1, VPS13C, CABLES2, EIF4G3, HELZ2, TMTC4, ALDH4A1, PRRC2B, ABHD18, EXOSC4, RBM15, ALMS1, PDCD4, CTDSP1, RPIA, MSN, DDX6, DAZAP2, STAB2, DAGLA, PGM2L1
